Paper: PMC4546839
Gene lists read by software from the paper's tables and supplementary files (Rummagene). Names were converted to human gene symbols, whatever the organism studied; row order is not kept.

Column: v1.xml-Table_2-Unnamed_2
Genes (6): ALPL, GPM6B, IGF1, MSX2, SFRP2, TEK
